Source: Rummagene, which extracts columns of genes from supplementary tables. Genes are given as human symbols even where the study used another organism, and not in the table's order.

Genes (10): EGFR, ERBB2, FOLH1, ANTXR1, ROR1, MUC1, CSPG4, KLRK1, ICAM1, AXL
Column: cancers-15-01597.nxml--Target
Caption: studies testing potential targets for CAR-T cell therapy in BC tumors are shown in **Table 1**  Trials testing the potential targets for CAR-T cell therapy in BCαvβ3-integrinTEM8AXLCSPG4TROP-2GD2ICAM-1MesothelinMUC1ROR1EpCAMEGFRHER-2NKG2DCEACD44v6PSMAFRαc-MET

Paper: PMC10000829
